Gene lists read by software from the paper's tables and supplementary files (Rummagene). Names were converted to human gene symbols, whatever the organism studied; row order is not kept.

Genes (5): C2 C4A C5 C6 C3
Column: ao4c06759.nxml-Table_2-number

Paper: PMC11466305
